Paper: PMC13646319
Gene lists read by software from the paper's tables and supplementary files (Rummagene). Names were converted to human gene symbols, whatever the organism studied; row order is not kept.

Column: wjmh-44-1003-s003.pdf-0-Antibody
Genes (17): NOS3, MST1R, ITGB1, ATG5, SPRY1, HMOX1, NDRG1, BECN1, TAX1BP1, MAP1LC3A, ITGB5, NBR1, GAPDH, NEDD4, EPHA2, ITGAV, VEGFB
